Paper: PMC10985934
Source: Rummagene, which extracts columns of genes from supplementary tables. Genes are given as human symbols even where the study used another organism, and not in the table's order.

Column: 12887_2024_Article_4718.nxml-Table_2-Gene
Genes (5): DMD HBB PAH SCN2A SMN1

Column: 12887_2024_Article_4718.nxml-Table_3-Gene
Genes (5): FLG G6PD GJB2 MEFV UGT1A1

Column: 12887_2024_4718_MOESM1_ESM.docx-0-Gene
Genes (596): ABCA1 ABCA4 ABCB11 ABCB4 ABCB7 ABCC2 ABCC8 ABCD1 ABCD3 ABCD4 ABCG5 ABCG8 ACAD8 ACADM ACADS ACADSB ACADVL ACAT1 ACD ACOX2 ACSF3 ACTC1 ACVR1 ACVRL1 ADA ADAMTS13 ADK AGA AGL AGRN AHCY AKR1D1 ALAS2 ALDH4A1 ALDH6A1 ALDH7A1 ALDOA ALDOB ALG14 ALG2 ALPL AMACR AMT ANK1 ANOS1 ANXA11 APEX1 APOB APOE AR ARG1 ARSA ARSB ASCL1 ASL ASS1 ATM ATP13A2 ATP7B ATXN2 AUH AVPR2 BAX BBS1 BBS10 BBS12 BBS2 BCAT1 BCAT2 BCKDHA BCKDHB BCR BLK BMPR2 BRAF BSND BTD BTK C3 CA2 CACNA1D CACNA1H CALR CAPN3 CARD11 CBS CD3D CD40LG CD46 CDAN1 CDIN1 CEL CEP290 CFB CFH CFHR1 CFHR3 CFI CFTR CHAT CHD7 CHRNA1 CHRNB1 CHRND CHRNE CITED2 CLCN5 CLCN7 CLCNKA CLCNKB CLDN16 CLDN19 CLN3 CLN5 CLN6 CLN8 CLTCL1 CNNM2 COL13A1 COL1A1 COL1A2 COL4A3 COL4A4 COL4A5 COL7A1 COL9A1 COL9A2 COL9A3 COLQ COMP CPS1 CPT1A CPT2 CTH CTNNA3 CTNS CTSD CTSF CYB5A CYB5R3 CYBB CYP11B1 CYP17A1 CYP21A2 CYP4V2 CYP7B1 DAO DBT DCLRE1C DEPDC5 DGCR2 DKC1 DLD DMD DMP1 DNAJC12 DNAJC19 DNAJC5 DNM1L DOCK8 DOK7 DPAGT1 DSC2 DSP DUOX2 DUOXA2 DYSF EDN3 EFL1 EGF EIF2AK3 ELANE ELN ELP3 ENO3 ENPP1 EPM2A ETFA ETFB ETFDH ETHE1 F8 F9 FAH FANCA FBN1 FBP1 FBP2 FCGR2A FGA FGB FGF23 FGFR1 FGG FHL1 FKBP10 FKBP6 FLG FLT3 FOXE1 FTL FUCA1 FXYD2 FZD4 G6PC1 G6PC3 G6PD GAA GALC GALE GALK1 GALNS GALT GAMT GATA1 GATA4 GATM GBA1 GBE1 GCDH GCH1 GCK GCM2 GCSH GDNF GFM1 GFPT1 GHR GJB2 GJB3 GLA GLB1 GLDC GLIS3 GLRX5 GLUD1 GM2A GNAS GNB1 GNMT GNPTAB GNPTG GNS GP1BA GPHN GPR143 GRN GTF2I GUSB GYG1 GYS1 GYS2 HADH HADHA HADHB HAL HAX1 HBA1 HBA2 HBB HBG2 HCFC1 HEXA HEXB HGSNAT HIRA HK1 HLCS HMGCL HNF1A HNF4A HPD HSD17B10 HSD3B7 HSPA9 HTRA2 HYAL1 IDS IDUA IFITM5 IGF2 IGSF1 IL10 IL10RA IL10RB IL17RD IL2RG IL36RN IL7R INS INSR ITGA2B ITGB3 ITPA IVD IYD JAG1 JAK2 JAK3 JUP KCNC3 KCNH2 KCNJ1 KCNJ11 KCNJ5 KCNQ1 KCNQ2 KCNT1 KIF5A KISS1R KLF1 KRAS KRT14 KRT5 LAMA2 LAMP2 LBR LCT LDHA LDLR LDLRAP1 LIG4 LIPA LMBRD1 LMNA LPL LRMDA LRP4 LRP5 LYST MAGED2 MAGEL2 MAN2B1 MANBA MAP2K1 MAT1A MATN3 MC1R MCCC1 MCCC2 MCEE MCOLN1 MECP2 MEFV MFSD8 MITF MKKS MKRN3 MKS1 MLYCD MMAA MMAB MMACHC MMADHC MMUT MOCS1 MOCS2 MPL MRE11 MT-ATP6 MT-ND3 MTHFR MTR MTRR MUSK MYBPC3 MYH7 MYH9 MYL2 MYL3 MYO9A NADK2 NAGLU NAGS NBN NDN NDP NDUFS4 NEFH NEK1 NEU1 NF1 NF2 NFKB1 NHEJ1 NHLRC1 NHP2 NKX2-5 NOD2 NOP10 NOTCH3 NPAP1 NPC1 NPC2 NPHS1 NR0B1 NR5A1 NRAS NSMF NUP214 OCA2 OCRL OPA3 OSTM1 OTC P3H1 PAH PARN PAX6 PAX8 PC PCBD1 PCCA PCCB PCDH19 PCSK9 PDHA1 PFKM PGAM2 PGM1 PHKA1 PHKA2 PHKB PHKG1 PHKG2 PHOX2B PKD1 PKHD1 PKLR PKP2 PLEKHM1 PMM2 POLG2 PON3 PPM1K PPT1 PREPL PRF1 PRKAG2 PRKAG3 PRODH PROKR2 PRRT2 PSAP PTF1A PTPN11 PTPRC PTS PUS1 PYGL PYGM QDPR RAF1 RAG1 RAG2 RAPSN RB1 RBCK1 REEP2 RET RFX5 RFX6 RFXAP RIT1 RPL11 RPL35A RPL5 RPS10 RPS17 RPS19 RPS24 RPS26 RPS7 RS1 RTEL1 RYR2 SBDS SCN1A SCN4A SCN5A SCN9A SDCCAG8 SEC23B SECISBP2 SEMA3A SERPINA1 SGSH SH2B3 SH2D1A SI SLC12A1 SLC12A3 SLC16A1 SLC17A3 SLC18A3 SLC19A2 SLC22A5 SLC24A5 SLC25A13 SLC25A15 SLC25A20 SLC25A38 SLC26A2 SLC26A4 SLC2A2 SLC34A3 SLC37A4 SLC45A2 SLC5A1 SLC5A5 SLC5A7 SLC6A8 SLC7A7 SMN1 SMN2 SMPD1 SNAP25 SNRPN SNX10 SOD1 SOS1 SOX10 SPR SPTB SRD5A2 STAT3 STS STX11 STXBP2 SUCLA2 SUCLG1 SUMF1 SUOX SYT2 TAL1 TAL2 TAP1 TAPBP TAT TBX1 TBX20 TBX5 TCIRG1 TERT TFAP2B TFR2 TG TGFB1 TGFB3 TGM1 TH THBD THPO THRA THRB TINF2 TMEM38B TMEM43 TNFRSF11A TNFSF11 TNNC1 TNNI3 TNNT2 TPM1 TPO TPP1 TRH TRHR TRNT1 TRPM6 TSC1 TSC2 TSHB TSHR TSPAN12 TYK2 TYR TYRP1 UBE3A UBR1 UCP2 UGT1A1 UNC13A UNC13D USF1 USH2A VPS54 VWF WAS WDPCP WDR11 WRAP53 XIAP YARS2 ZFPM2 ZNF341
